Paper: PMC11245157
Source: Rummagene, which extracts columns of genes from supplementary tables. Genes are given as human symbols even where the study used another organism, and not in the table's order.

Column: jci-134-168982-s088.pdf-9-GAPDH; jci-134-168982-s088.pdf-10-Unnamed_1
Genes (6): NSUN5, BAZ1B, GAPDH, EIF4H, TBL2, GTF2I

Column: jci-134-168982-s088.pdf-10-FZD9
Genes (15): GTF2I, ELN, STX1A, NCF1, CLIP2, ABHD11, BAZ1B, CLDN4, TBL2, CLDN3, LAT2, RFC2, DNAJC30, GTF2IRD1, BCL7B

Column: jci-134-168982-s088.pdf-10-BAZ1B
Genes (8): BCL7B, RFC2, CLIP2, ABHD11, STX1A, TBL2, EIF4H, GTF2I

Column: jci-134-168982-s092.xlsx-Sheet1-7Dup_buffered
Genes (160): PAICS, DDX21, NDRG2, CZIB, BDH2, EEF1G, PDLIM5, RPS12, RPL10A, NACA, AAAS, TPT1, RPL37A, KIF5B, CD99, RACK1, EIF3E, LDAH, ACOT9, HEBP2, NPM1, NAP1L1, PRDX4, CLN5, POFUT1, RPL38, RPL7A, TMSB4X, RPS20, PON2, RPL35A, ACAA2, RPL9, NEK9, TPP1, GUSB, TMLHE, DPM1, RPS8, RPS10, RPL34, CDC42EP4, FBL, CPVL, NCSTN, TIMM9, PTGR1, RPS27, SELENOF, RPL23, EIF3D, RPS27L, RPL4, SNRPE, DHRS7, TAGLN2, RPS24, RPS13, ATIC, EIF3L, RPS6, RPS5, CFL2, DECR1, RPL23A, HMGN5, DAD1, ALDH9A1, PHB2, RPL5, RPL13A, RPL27A, RPL12, RCL1, RPL31, ADSL, RPS25, SEC61B, GNPDA1, RPL19, HMGN1, CWC15, RPS3A, HADHA, UBE3A, PRCP, AK3, ENY2, MRPL16, RPS17, RPL11, SIAE, FLNC, ESD, TRMT112, RPS3, CPSF2, PRAF2, RPL27, NDUFB11, RPL17, GAR1, SF3B6, PPIB, EIF2A, RPL32, RPL30, RPL22, CDH2, DARS1, RPL21, CDC73, NDC1, PDIA6, SEC11C, OSTC, SNRPG, RPL6, RPS16, PGM1, EMC2, CCDC47, HNRNPDL, ANP32B, PHB1, BTF3, MIX23, RPS15A, GATM, TMA16, BPHL, CRTAP, RPL15, SAMM50, PTK2, ANXA5, PDIA5, RCN1, STK39, RPS7, TMEM205, HNRNPA2B1, PSMA3, APOO, SLC25A5, RPLP0, RPS18, PCNA, ERH, RPS14, RPL24, H1-0, HADH, USP47, JAGN1, RPL7, RPS11, MTAP, EIF3H, FAF2

Column: jci-134-168982-s092.xlsx-Sheet1-Forwarded_opposite
Genes (133): MPP2, CEP170, TES, NAXD, SMAP2, REEP1, MAPRE2, GOT1, SMARCC2, PAK1, RBM14, SHTN1, RABL6, NSF, KBTBD11, EIF4H, AMPD2, TM7SF2, CDK5, MVD, AIP, THOP1, RFC2, FASN, TUBB2A, LRSAM1, PACS1, SYP, TERF2IP, MAP2, PGM2L1, TMEM126A, CAMK2D, PPP2R5B, FABP3, SRCIN1, CRMP1, FAM169A, POR, PTGES2, SDHA, BRSK2, C19orf25, MECP2, LGALSL, GNG2, GTPBP3, MAPRE3, CLIP2, LASP1, KIF1A, BIN1, ATP1A1, SUGP2, FN3K, TPPP, SPTBN1, STRN4, EPN1, ME1, FADS2, ZNF512, PFKP, TRIM3, EEF1A2, GPHN, TF, FLOT1, TMX4, RAB3C, HPCAL1, TMOD2, NCDN, DPYSL3, MANBA, NUMBL, FKBP4, TRIM46, HDHD3, HDGFL2, ATAT1, CAT, SNCA, ALDOC, ANK3, RAB3A, CALB1, ARRB1, BAZ1B, HIP1, VAT1L, PIP4K2B, TWF2, ISYNA1, GNAZ, DLG3, NUBP2, CNDP2, PALM, NEFL, MACROD1, MPP1, RANGAP1, MAP1LC3A, MAPT, CAMSAP3, NBEA, STXBP1, PRNP, TBL2, CMIP, CORO1A, ATP6AP1, AHDC1, CPE, SPTAN1, PRKAR2B, CAMK2G, EDIL3, NSUN5, WASF1, PCYT2, PITHD1, WBP2, SEPTIN5, ENO2, ADD2, CLTB, THY1, CRIP2, ATP6V1F, UCHL1, STAU2

Column: jci-134-168982-s092.xlsx-Sheet1-Post-transcriptionally_convergent
Genes (90): EIF4B, FLII, APEX1, HGS, NUP37, FKBP3, EFNB1, BCCIP, MBLAC2, SPC24, RRP12, TRIM2, UTP4, ROGDI, QPRT, HMGB3, EHMT2, SGTA, DNAJC6, SNRPD2, PPT1, RCN2, IRF2BP1, GMIP, TUBB4A, PLA2G15, CBARP, LMAN2L, LETM1, DMXL2, SBF1, DPYSL5, MCM3, SESTD1, EPB41L1, INTS11, DCLK1, WDR37, ACADS, SFXN3, LMNA, FHL1, PKN1, BDH1, TMED2, SMC4, BPNT2, KLC2, PPIH, CNN3, PFDN5, LIN28B, HID1, DNM1, TP53I3, SMS, RPS21, NOL4L, MSN, RP2, NES, TAOK2, FDXR, EEF1A1, PDCD11, RIMS3, CNRIP1, SMPD3, RAB11B, EVL, FRY, SEPTIN11, PSME2, CDIPT, PAFAH1B3, LSM8, ACOT7, NRCAM, JUP, MRPS25, RPL29, SLC27A4, SV2A, EEF1B2, ZC3H7B, PACSIN2, CNTN1, DNAJA1, TBC1D17, MCM2

Column: jci-134-168982-s092.xlsx-Sheet1-isoWBS_buffered
Genes (91): IPO5, POLR1A, ACTL6A, SYNE2, PPP2R1B, SSR4, MTPAP, HDAC1, RBM3, MESD, TOP2A, ANP32E, MTHFD1, HNRNPA3, ITGB1, MED14, HEATR1, CCNY, HADHB, GSTZ1, EIF2S1, SEC11A, CPSF3, DYNLT3, GM2A, NSUN2, WASHC5, PPP3CA, SLC25A13, HMGA2, GTF2F2, GTPBP4, SCML2, TMED10, UTP15, MCCC2, SSBP1, ALDH6A1, RFC5, AHCY, EML4, NOC3L, MRPS9, HMGB2, GNS, LIMA1, SEH1L, UTP20, CDK1, PRKDC, WDR43, ANXA6, PCBP2, ALKBH5, DHTKD1, SUCLG2, DARS2, ECI2, PRDX1, POLR3C, SLC16A1, SRSF3, DDOST, NUP107, VRK1, GLDC, MRPL19, IGF2BP3, GOLIM4, TSLIG3B, DEK, SSR3, IKBIP, YWHAG, SDCBP, HAT1, HNRNPD, RCC2, MRPL3, WAPL, ARHGEF7, RPS9, SNX6, PNPT1, HSDL2, ERLIN2, M6PR, ERLIN1, NUP155, CTSC, CPD

Column: jci-134-168982-s092.xlsx-Sheet1-Forwarded_shared
Genes (54): COL6A3, AARS1, CALU, SRL, B3GAT3, USP19, PLEC, FLNA, SNRPF, UBQLN2, CELF2, BICD1, HSPA2, TPM2, PREX1, COQ8A, EPN2, CAPN1, RHOT2, BCR, OPTN, UBE2O, ATXN2L, LGALS1, SPCS1, HRC, BCAT1, SF3A2, CHERP, PES1, SVIL, IMPDH1, LSS, PRKCB, KRTCAP2, MYH10, FDPS, SEPTIN9, GGCT, TRMT61A, FKBP5, PRDX6, S100A11, SCYL1, RIPOR1, OGFR, EIF3K, CNN2, MYLK, STOM, PFAS, CTBP1, AHNAK, TOM1L2
